Paper: PMC11463760
Gene lists read by software from the paper's tables and supplementary files (Rummagene). Names were converted to human gene symbols, whatever the organism studied; row order is not kept.

Column: pcbi.1012412.s001.pdf-0-gene
Genes (67): AASS ACACA ACACB ACLY ADSL AGXT AKR1C2 ALDH3B1 ANAPC1 AOC3 ATP1A1 CDKN1B CLEC4A CLU COG2 CS CTNNB1 CYTH2 DBN1 DDAH1 DLAT ELN EZH2 FCGR1A FDFT1 FTCD GATM GNAO1 GNMT GPI HARS2 HMGCL HSPA9 IGF1 IL7 INSR LBR LCAT LMNA MAPK1 MAPK14 MYC OLR1 PCCA PDZK1 PFKFB1 PLIN1 PMM2 PRKACA PTPRD PYGL RPL31 SDHB SERPINA1 SERPINE1 SLC25A24 SLC26A2 SLC2A9 SRSF3 SRSF7 STAT3 TIMP1 TTR UBE2Q1 UQCRC2 VWF XDH

Column: pcbi.1012412.s001.pdf-1-FSCN1
Genes (68): AGER AGL ALDOB AR ATP6V0A1 CA4 COLQ CYBB CYP2D6 CYP2E1 CYP3A4 DCTN1 DECR1 ERP29 F5 FECH FH FOLR1 GK GMDS GNAI1 GNAI2 HNRNPA0 HNRNPL HNRNPM HP IGFBP1 INPP5K KLF2 KRT19 LGALS1 LIN7B MAGED2 MATR3 MLX MPI MTOR NOD2 NR1I3 NR4A1 NT5C2 PDHA1 PDHX PGM3 PMM1 PNP PPARA PPP2R1B PRND PTMA RPL27A RPL28 RPL35 RPLP1 RPS14 RPSA SETD2 SKIC2 SLC26A6 SLC35C1 SOD2 SREBF1 TJP2 TPM3 TRIM21 VDAC1 XYLB ZNF638

Column: pcbi.1012412.s001.pdf-2-NNT
Genes (68): ACSS3 ADPRH AGT ALDOC ANKHD1 ANXA2 AOX1 C3 CFH CPS1 CTNS DPAGT1 EEF1A1 EGF EPAS1 EPM2A ETFDH EWSR1 FGFR1 FHIT FKTN GRHPR HADHB HMGCS2 HNRNPK IDH1 IL1RN INVS KAT5 KITLG KNG1 KPNA6 LIPG LPL MLXIPL MSR1 MYH10 MYO1C NHERF1 NR1H3 NR1H4 NR1I2 NR2C1 NR5A2 NUCLEOLIN PDE1A PKLR POMT2 PPARG PRKCA RBP4 RETN RPL21 RPL7 RPL8 RPS19 RPS27A SLC25A13 SLC2A10 SLC37A4 TAT TBP TCF7L2 TF TGM2 TSC1 TUBA1A TXNDC5

Column: pcbi.1012412.s001.pdf-3-SLC6A4
Genes (67): ABAT ABCC2 AHR AMBP ASS1 ATF3 AZGP1 CHKA CIRBP CKB DERA DPYSL2 EDN1 EHHADH EIF4G3 EP300 EPCAM F2 FAH FAM120A GAPDH GBE1 GLS GLS2 GPT GTF2I H6PD HBB HGF HLCS HNF1A HNF4A HNRNPA1 HSD11B1 IQGAP1 ITPR2 KHK KLF9 KPNA1 KRT7 KYNU LIN7A MGST2 MST1 MTMR1 NAV2 OXA1L P4HB PCK1 PLCB1 PNPLA3 PRDX6 RBKS RPL24 RPL34 RPS15A RPS3A SLC26A1 SORD SPTAN1 ST6GAL1 TPM4 TPPP3 TRAF6 TUFM WDR26 YWHAB

Column: pcbi.1012412.s001.pdf-4-RPS4X
Genes (58): ABCA1 ABCC3 ACSL1 AKR1B1 ALDH18A1 ANPEP APOA1 APOB ARG1 BBS4 CYP4F2 DCN DLGAP4 DOLPP1 ERN1 GID4 HKDC1 HMGB2 IKBKB KDELR2 KLKB1 LDHA LDLR LGALS3 LMO7 LPIN1 MACF1 MDH2 ME1 MKLN1 MTTP MYH14 MYH9 MYL6 MYO1E NCOA2 NLRP3 PC PDE5A PGAM1 PHKA2 PIK3CG PLA2G1B PRKAA1 PROS1 RANBP10 RNF31 RPL22 RPL3 RPS10 RPS12 RPS16 RPS26 RPS3 RPS9 STUB1 THRB VCL

Column: pcbi.1012412.s003.pdf-0-Table_S2
Genes (10): ALDH3B1 AOC3 CTNNB1 FDFT1 FTCD GPI PFKFB1 PMM2 PTPRD SERPINE1

Column: pcbi.1012412.s003.pdf-1-FTCD
Genes (5): AASS CLEC4A FTCD GATM TIMP1
